Paper: PMC11733146
Gene lists read by software from the paper's tables and supplementary files (Rummagene). Names were converted to human gene symbols, whatever the organism studied; row order is not kept.

Column: 42003_2025_7481_MOESM1_ESM.pdf-10-Genes
Genes (56): ERBB4, DYNLT5, STK17A, PCLO, OLFM4, TENM2, TMEM161B, PCDH17, PHF2, COP1, NCAM1, TANK, ADCY2, CADM2, KLHL29, SORCS3, SLC12A5, CHADL, B3GLCT, STAG1, CRB1, ZDHHC21, TBC1D21, CELF4, SLC45A1, ELAVL2, TCF4, NLGN1, LHFPL4, LRFN5, FOXP1, CDH8, ZNF608, TSHZ3, DNAJB9, ANKK1, NRXN1, FOXP2, ZNF396, PAX6, CCDC68, RBMS1, CNTNAP2, MEF2C, OTX1, XKR6, L3MBTL2, NAA11, MAT2B, TLR4, CIBAR1, DCC, MFHAS1, NCOA5, IL2, GALNT2

Column: 42003_2025_7481_MOESM1_ESM.pdf-11-Genes
Genes (12): KCTD6, ARHGAP15, NCAM1, SMYD2, PHF2, CA10, TANK, TSHZ3, CADM2, OLFM4, GPR171, CLDN23

Column: 42003_2025_7481_MOESM1_ESM.pdf-12-Genes
Genes (64): C6orf118, KNDC1, ANTXR2, MDFIC2, NEGR1, ANKK1, MON1B, RAB5B, TMEM106B, LRRTM1, SPDEF, MDFIC, ELAVL2, SMYD2, MAD1L1, FOXP2, CCDC32, SEMA3F, BRINP1, TCF4, LTBP2, BRINP3, BSN, AFF3, TERF1, MBD2, TRAF3, ELFN1, POU3F3, DNAJB9, CA10, LRRIQ3, CDH8, NCAM1, SAMD5, SGO1, DPYD, SATB1, EPCIP, NUDT12, SDK1, LRFN5, ESR1, SALL1, PDE4B, ADGRB2, OLFM4, SLC38A3, KCNG2, LSM4, RABGAP1L, SNRK, MAML3, CELF4, GAPVD1, NLGN1, KLHL29, GRM8, PAX6, STK24, CNTNAP5, SORCS3, GRM5, TANK

Column: 42003_2025_7481_MOESM1_ESM.pdf-13-Genes
Genes (28): TMEM59L, MON1B, MAML3, VCAN, PHETA1, ABCG5, SLC38A3, MDFIC2, TERF1, CDH13, RAB5B, ETAA1, CDH8, NCAM1, MDFIC, KCTD6, ATXN2, DPYD, CA10, AFF3, GDF7, CRTC1, SLC9A3, ARFGEF1, GRM8, EFEMP1, CCKBR, KY

Column: 42003_2025_7481_MOESM1_ESM.pdf-14-Genes
Genes (24): TENM2, NCAM1, DNAJB9, SPTSSA, ELFN1, MGRN1, TEX29, PAH, GRIA1, CCDC68, GATA3, TMEM106B, KLHL29, CSF3R, TCF4, NLGN1, USP29, GRM8, DCC, MDFIC, ZNF197, MEF2C, FOXP2, ESR1

Column: 42003_2025_7481_MOESM1_ESM.pdf-15-Genes
Genes (11): ABCG5, ARHGAP15, MDFIC2, CDH8, JRK, CCKBR, CA10, TMEM59L, FUT2, MAML3, AGBL3

Column: 42003_2025_7481_MOESM1_ESM.pdf-16-Genes
Genes (16): OLFM4, FUT2, TANK, SMARCA2, LRRIQ3, RUNX1T1, ARTN, SEMA6D, FBXO21, NCAM1, ELFN1, PAX6, DUSP6, PLCL2, NEGR1, KLF7

Column: 42003_2025_7481_MOESM1_ESM.pdf-17-Genes
Genes (12): FUT2, CCKBR, SLC22A3, FAM120AOS, CADM2, ABO, CHID1, PSCA, OLFM4, PCP4, MAML3, TPPP

Column: 42003_2025_7481_MOESM1_ESM.pdf-18-Genes
Genes (32): PCNT, SATB2, MUSTN1, SLC30A8, PITX1, LIMA1, TET2, TMPRSS12, GREM1, POU5F1B, CDKN2B, FAAP24, PPIF, STARD13, ZDHHC6, NAB2, PTPN1, POLD3, SLC27A5, MAF, SFMBT1, SHCBP1L, KLF5, PTGER4, USP44, SLCO2A1, ACTR1B, PTPRR, UTP23, DUSP10, FADS1, BMP5

Column: 42003_2025_7481_MOESM1_ESM.pdf-19-Genes
Genes (42): MYO1G, SBF2, SMAD7, ATOH1, SSR1, SF3A3, SIRAL2, TBX3, POU5F1B, CDKN2B, NXN, BLM, GREM1, LAMA5, ZDHHC6, RHPN2, PARS2, SATB2, FOXL1, BMP4, LAMC1, PTPRR, HHIP, MUSTN1, BMP7, SLC25A28, TULP1, SMAD6, UTP23, GATA3, XRRA1, ATF1, KLF14, CHRDL2, POLD3, CTNNB1, POU2AF2, TERT, PITX1, ATXN2, TFEB, RIPOR3

Column: 42003_2025_7481_MOESM1_ESM.pdf-20-Genes
Genes (10): CREBBP, PCDHGA7, HTR1F, TCF4, BDNF, PLEKHM1, PAX5, LRRC37A, FAM227A, KCNT2

Column: 42003_2025_7481_MOESM1_ESM.pdf-21-Genes
Genes (17): CABCOCO1, MUC12, PPIC, GPRC5B, EAF1, ARHGAP15, BDNF, CALCA, RPS27, KCNT2, FAM227A, COA6, LRRC37A, BOD1L2, SLC25A13, HHIP, XKR9

Column: 42003_2025_7481_MOESM1_ESM.pdf-22-Genes
Genes (25): DISP2, GPR158, GTPBP1, DNAJC12, ZDHHC7, DLX6, BDNF, MMS22L, AFAP1, NALF1, BOD1L2, TRPS1, COL6A1, BMPR1B, METTL6, CELF4, ARHGAP15, UBTF, EFEMP1, INSC, FAM120A, CCDC68, ADSL, ZBTB4, HOXB5

Column: 42003_2025_7481_MOESM1_ESM.pdf-23-Genes
Genes (52): ARHGAP15, DISP2, MMS22L, FADD, WDR12, MRTFA, BDNF, MAMSTR, QTMAN, CACNB2, NALF1, SLC25A13, ELN, GDNF, IRF8, GYG1, PIAS1, FAM185A, PPP1R14A, CRISPLD2, PLEKHA1, CCN3, GTPBP1, SPINT2, SLC25A28, COL6A1, SMAD7, PCP4, ABO, SLC22A3, PPIC, SKAP1, METTL6, COA6, GPR158, BOD1L2, TRPS1, AGBL3, SMYD2, ISL2, CTAGE1, ADSL, SH3PXD2A, EFEMP1, HAS2, NAPG, LYPLAL1, ABI2, P2RY12, CALCA, HHIP, DNAH1

Column: 42003_2025_7481_MOESM1_ESM.pdf-24-Genes
Genes (20): CELF4, NFAT5, FADS1, PRAG1, IRF2BP1, DDX17, ATP1B1, KDELR2, DCLK2, PPM1B, SKIDA1, SERPINA2, DCC, FUT2, FAM120A, NEGR1, ABCG8, HNF1A, HTT, PDP1

Column: 42003_2025_7481_MOESM1_ESM.pdf-25-Genes
Genes (20): FADS1, SKIDA1, SCAPER, SLC26A3, ABCG5, ARHGAP15, NEIL2, CYP7A1, ABCB4, SERPINA2, DCLK2, DDX17, HNF1A, FUT2, REEP3, WASHC2C, COA6, IRF2BP1, TM4SF4, TPRX2

Column: 42003_2025_7481_MOESM1_ESM.pdf-26-Genes
Genes (9): ANKK1, PRAG1, GATAD2A, CAMKV, BSN, KLHL29, TCF4, BPTF, NCAM1

Column: 42003_2025_7481_MOESM1_ESM.pdf-27-Genes
Genes (6): CYP7A1, GATAD2A, APOE, SERPINA2, REEP3, AFF3

Column: 42003_2025_7481_MOESM1_ESM.pdf-28-Genes
Genes (27): STAT3, IL12B, INAVA, ZPBP2, CD274, NAGLU, DEMA1, APEH, GPR35, USP25, ADO, IFNG, AMZ1, SATB2, SLC26A3, NXPE1, KIF21B, FCGR2A, TNFRSF6B, STMN3, TRAF3IP2, SNAPC4, TNFRSF14, REL, PSMG1, IL17REL, TMCO4

Column: 42003_2025_7481_MOESM1_ESM.pdf-29-Genes
Genes (87): GPR12, ZBTB40, PLCG2, FCGR2A, IQCH, SNAPC4, IL18R1, ERRFI1, PRDM1, SLC45A1, MAP3K8, TRAF3IP2, CCNY, UBLCP1, NAGLU, SLC6A7, IFNG, SMURF1, KLHL18, GTF2IRD2, IL10, PDGFB, EBF1, ZFP36L1, NKX2-3, CEP43, ADO, RIMBP3C, JAK2, RORC, GALC, AQP12B, ITGA4, SLC22A5, IL26, ZNF300, CEP76, CD19, PSMG1, IL1R2, IL12RB2, CEBPA, SERBP1, ADCY7, ICAM3, GPR35, RGS14, ICOSLG, RAB5C, IP6K2, STAT3, FOXO1, CDKAL1, IRF8, SOX4, IL12B, GOLPH3L, MUC19, FOSL2, USP25, APEH, IL21, TNFSF15, SLC7A10, REL, SPATA31C2, TNFRSF6B, PRKCB, SEC16A, LRRC32, TRAFD1, SLC39A11, OSMR, THADA, ZPBP2, JARID2, GPX4, OTUD3, MTMR3, NPIPB7, MUC1, KIF21B, SLC26A3, PLEKHH2, ICAM4, SATB2, PTGER4

Column: 42003_2025_7481_MOESM1_ESM.pdf-30-Genes
Genes (54): TNFRSF6B, KLF3, TENT4B, KIF21B, RAPGEF6, APEH, CEP43, ZNF365, CUL2, BACH2, ATG16L1, CCDC122, IL12B, ADCY7, PLCL1, GALC, CD40, PTRHD1, PTGER4, SLC39A8, NKD1, GPX1, RIMBP3C, STAT3, SNAPC4, FUT2, CDH13, PEX13, NICN1, ITGA4, ADAD1, SBNO2, ADO, THADA, ERAP2, SALL1, NOD2, TMEM258, ZPBP2, ZFP36L2, MAP3K8, SLC22A5, IL21, GCKR, STMN3, BRD7, FOSL2, PTPN2, SH2B1, IL12RB2, TNFSF18, MTPAP, DENND1B, USP25

Column: 42003_2025_7481_MOESM1_ESM.pdf-31-Genes
Genes (93): RPL37, FOSL2, CDH13, TUFM, ERRFI1, ZFP36L2, IFNG, ZPBP2, CARD9, ZEB2, IFNGR2, GPR35, ADCY3, USP25, PLEKHH2, MAP3K8, KSR1, TRAFD1, SP140L, ADO, PDK1, RUSC1, ZFP36L1, IRGM, NDFIP1, RIMBP3C, GPX4, INAVA, GCKR, FCGR2A, DNMT3A, NOD2, BACH2, NKX2-3, PTPN2, C1orf141, CD244, BRD7, LRRC32, IL10, APEH, SH2D4B, IL23R, RMI2, ZNF365, PTGER4, STK11, JAK2, SLC35D1, SYNGR1, SEC16A, DENND1B, CCL1, SLC22A5, MUC19, CCR6, IL21, ICAM4, IL12B, TRIB1, PEX13, ITGA4, STAT3, PSMG1, NPIPB7, SLC7A10, ICOSLG, GALC, IL12RB2, TYK2, SEMA3F, IL18RAP, PDGFB, SMAD3, TNFRSF6B, PHTF1, GPX1, PPIF, OSMR, DUSP5, SAG, CCNY, SPATA31C2, IKZF1, SERBP1, PRDM1, RORC, DAB2, PDLIM4, TNFSF15, TPRG1, SLC39A8, LNPEP

Column: 42003_2025_7481_MOESM1_ESM.pdf-32-PTGER4
Genes (29): NDFIP1, TRAFD1, ZFP36L2, TNFRSF6B, EGR2, SLC22A5, ICOSLG, TNFSF15, LRRC32, TNFSF18, NOD2, FUT2, IL13, PDGFB, NPIPB7, IL12B, ADO, ZPBP2, NKX2-3, CCR6, CDH13, IL12RB2, SLC2A13, PTGER4, ADCY7, IKZF1, SALL1, HEATR3, LNPEP

Column: 42003_2025_7481_MOESM1_ESM.pdf-33-Genes
Genes (58): IL12B, HORMAD2, MTPAP, NICN1, GTF2IRD2, ADO, TNFRSF6B, STMN3, TMCO4, PTGER4, REV3L, PEX13, GPR35, MAP3K8, KDELR2, DLD, YDJC, INPP5E, NOD2, CCDC122, KIF21B, MUC1, PARK7, SLC22A5, PLCL1, MUC3A, ZFP36L2, FOSL2, ATP6V0A1, BACH2, SBNO2, BRD7, JARID2, GMEB2, SNAPC4, IL12RB2, DENND1B, IL21, THADA, CCNY, ERAP2, FCGR2A, PTRHD1, USP4, JAK2, DEMA1, PSMG1, ZFP36L1, ZPBP2, LYRM7, EBF1, APEH, PTPN2, DNMT3A, SATB2, SLC39A8, TUFM, ITGA4

Column: 42003_2025_7481_MOESM1_ESM.pdf-34-Genes
Genes (51): TNFRSF6B, TNFSF15, SH2B3, MUC19, PSMG1, NOD2, TRAFD1, NPIPB7, IQCH, IL12B, IKZF1, ICOSLG, CCR6, ETS1, SAG, NKX2-3, ZFP36L2, REL, LRRC32, IKZF3, ZBTB40, SLC2A13, PTRHD1, SLC22A5, PARK7, TRAF3IP2, IL12RB2, IRF8, JARID2, EGR2, SATB2, PDGFB, C1orf141, APEH, STAT5B, EDN3, DENND1B, ADAD1, EMSY, IL10, GTF2IRD2, AQP12B, DLD, LIF, PDLIM4, NDFIP1, LNPEP, CCND3, PTGER4, ENTR1, SLC9A4

Column: 42003_2025_7481_MOESM1_ESM.pdf-36-Genes
Genes (14): LIF, TRAF3IP2, NOD2, IRF8, PTGER4, CCND3, IL12RB2, AQP12B, ZPBP2, EGR2, EMSY, ICOSLG, NKX2-3, TNFSF18

Column: 42003_2025_7481_MOESM1_ESM.pdf-40-Unnamed_0
Genes (65): PPP1R14A, NFAT5, ABO, HHIP, MEF2C, FOXP2, MDFIC, CDH8, KLHL29, PCLO, SLC45A1, SPINT2, PBX3, LHFPL4, PDP1, TMEM59L, RAB5B, CAMKV, BSN, LRFN5, CNTNAP2, PAX6, PIAS1, ERBB3, LRRTM1, WDR12, ADCY2, STAG1, CACNB2, DISP2, CLDN23, COL6A1, BMPR1B, FUT2, ZBTB4, PHETA1, GYG1, SLC9A3, IRF8, ADGRB2, CCKBR, SLC25A13, ATP1B1, TRPS1, EP300, ABI2, C6orf118, EFEMP1, NRXN1, CELF4, QTMAN, SLC12A5, APOE, DYNLT5, KNDC1, ANTXR2, GALNT2, ESR1, GPR158, ELAVL2, NEGR1, TENM2, TSHZ3, TCF4, ARHGAP15
